Paper: PMC5809365
Source: Rummagene, which extracts columns of genes from supplementary tables. Genes are given as human symbols even where the study used another organism, and not in the table's order.

Column: 41394_2018_Article_42.nxml--Level_of_injury
Caption: Inclusion criteria were: age between **1**  Demographic and neurological SCI characteristics of recruited cohortC5C6T7-T8T11T12L1T5/6T4L1-L2C5-C6T5
Genes (6): CD4, C6, CD2, CYRIB, CD6, C5
